Paper: PMC11814252
Source: Rummagene, which extracts columns of genes from supplementary tables. Genes are given as human symbols even where the study used another organism, and not in the table's order.

Column: main.nxml-Table_1-Genes
Genes (6): GAPDH, GSDMA, GSDMB, GSDMC, GSDMD, GSDME
